Paper: PMC6526772
Source: Rummagene, which extracts columns of genes from supplementary tables. Genes are given as human symbols even where the study used another organism, and not in the table's order.

Column: mmc3.xlsx-Table_S3-Unnamed_1
Caption: immune cell atlas of clear cell renal cell carcinoma (ccRCC) (Chevrier et al., 2017; **Table S3**)  Table S3. Immune-centric Panel, Related to Figures 1 and 2
Genes (20): CD86, FOXP3, CD7, CCR2, CD93, PTPRC, CD68, SLAMF7, FCGR1A, CD38, IL3RA, CD4, CD163, MSR1, CD14, FUT4, CCR7, CD36, SIGLEC1, CTLA4
